Paper: PMC2809817
Source: Rummagene, which extracts columns of genes from supplementary tables. Genes are given as human symbols even where the study used another organism, and not in the table's order.

Column: v1.xml-Table_1-Gene_secreted_cytokine
Genes (12): RARB, TOP2B, IL2, RARA, TRIM22, RARG, MAVS, TLR3, RIGI, RXRA, IL10, TRIM5

Column: v1.xml-Table_3-Gene_secreted_cytokine
Genes (10): MAVS, IL6, TLR4, RARB, VDR, CASP8, TRIM22, TRIM5, RIGI, TLR3
